Paper: PMC6526310
Gene lists read by software from the paper's tables and supplementary files (Rummagene). Names were converted to human gene symbols, whatever the organism studied; row order is not kept.

Column: mmc4.xlsx-Statistical_Significance-Data_S3_Gene_List_of_Library_Set_A_B_Statistically_Significant_in_SubAB-Resistant_Cells_Related_to_Figure_1; mmc4.xlsx-Number_of_significant_sgRNA-Summary_of_susceptible_gene_against_SubAB_treatment
Caption: candidates (Figure 1A; the full raw dataset is shown in Data S1, S2, and **S3**)  Data S3. Gene List of Library Set A/B Statistically Significant in SubAB-Resistant Cells, Related to Figure 1
Genes (728): TMOD4, KRTAP12-2, HARS2, YWHAH, RGP1, WDR45, ANKRD13A, COPZ2, MYO9B, PHLDB1, NRTN, NSUN5, RNPS1, MAEA, MCMDC2, ENO2, MUC12, FNDC1, SYT6, RPL3L, ASZ1, MCM4, FAM177A1, SEC23IP, TMEM165, CELA3A, SP2, GGPS1, ORMDL1, RAB33A, FRA10AC1, COG8, CMAS, FAM221B, OBSCN, BTN1A1, NR4A2, MED13L, CEMIP2, DSG4, MCM5, RLIG1, B3GALNT2, THAP1, TRIOBP, MMP10, KLRF1, SLC35A2, CLEC2B, RGR, ANKIB1, STK11, ARPC1B, HTR3D, OR56A5, LELP1, ATP12A, USE1, ZNF510, ROBO1, SEL1L2, POC1A, CELF5, GDF9, TLR7, TTC31, FAM222A, BRD3, AK4, SAMD14, FBXL18, DCD, IL3, TSPAN32, CYP3A5, PHTF1, GIPC2, C5AR2, LRRC70, POM121C, VAX1, SRC, AVIL, TLL2, COX15, RNF10, CETN2, GET4, TSC22D2, FMNL1, FAR1, HOXA4, KLHL42, MRPL47, NPTX2, COG3, UBA6, AGGF1, TGIF1, EP400, SLC35A1, WASF3, TMEM174, GOSR2, EMC6, PPP1R1C, OR6S1, RNF4, ZBTB25, ZFYVE1, RYR3, COG5, C1GALT1C1, ZNF395, TOPAZ1, TMEM106C, OR7A17, SPIC, CHCHD2, GATAD2B, RERG, HLA-DRA, EIF4G3, VPS54, CDC20B, TMPRSS11F, ABCG4, TNFSF18, AGR2, TMCO6, C19orf25, CLEC2D, BEX3, BBX, TPH2, ARHGEF26, CBX7, ANXA6, RAD51B, CHCHD6, SHOC1, DGAT2L6, USP39, NEK4, PRKCI, MED7, STX5, DUXA, CYBB, GNA13, DEF8, ZNF408, GRIK1, ZFAT, CRK, TCTN3, PTPRT, GAPT, RAB11FIP4, GSDME, ERGIC1, PIM2, GRB10, TMEM35A, TMEM248, C12orf57, COX16, ASAP1, SNX24, MTMR12, CLEC17A, KCNA4, MGA, CDKL3, NTS, VPS52, PTPRF, TGFBR3, PTPN13, MTRES1, PRLR, OR14I1, BOLA1, KLF7, VNN2, VWCE, SULT1A4, RIC1, DNAAF4, SIDT1, SPOUT1, PLEKHA7, ADAM30, GNG3, GPALPP1, TEAD2, MYLK4, ZNF496, AMPD1, HTR1D, RAB40A, PCLO, GRB14, KCNB2, DDIAS, COL12A1, MPP4, UBQLN4, DYNC1LI2, GYG2, C16orf86, SPOPL, PPIP5K2, SYK, ATIC, RNF6, C1GALT1, NAMPT, ARL15, RCCD1, PPM1A, DCP2, FKRP, KIF13A, SLK, IL9, SLC35G3, HCAR3, ZNF136, LRCH4, SLC25A53, SPATA18, ADRM1, CBL, STX11, TUT4, BAIAP2L1, TNFSF13B, CD14, COPA, PCSK4, RALGPS1, FAM234A, CDK4, STAT2, WFDC9, AOAH, MAP2K5, RAB3B, CEP170B, OGN, ASB15, H2AJ, ST3GAL4, SNRPA, IQGAP2, RREB1, RAB1A, VPS26B, UBE2I, LNPK, YKT6, GIGYF2, SPIN4, PRR12, ALKBH5, WWC2, SUCO, GET1, ZW10, YIPF2, A4GALT, MS4A12, WFIKKN2, ZIC2, PITPNA, MYBBP1A, FAM13B, HACL2, FOXD2, SAMD1, PLA2G2A, EPB41L4B, CCDC175, REC114, BAG6, PDE3A, CLRN1, PTAFR, OXLD1, PQBP1, CARD11, SHBG, YWHAG, MBOAT4, SLC6A16, GLYATL2, ZGRF1, SNX18, GPR4, PCP2, OR13H1, TTC1, TM2D3, NAPG, EFNB3, FABP2, EXO1, PHEX, GCSAM, DOP1A, ROPN1B, ANAPC4, LCTL, AMBP, CD9, PANK1, DYNC2H1, ZNF470, SLU7, NCAPG2, TMEM214, HPS6, CYP2F1, PPIAL4G, YME1L1, SULT1C4, KDM4B, CEP41, ATP1A1, CSNK1D, CSK, TAB3, NDUFC2-KCTD14, HOXA1, FABP6, SNAP47, HGFAC, GNE, LHFPL4, RNF24, DPEP3, TAS2R3, UHRF1, ARL1, CYP2C9, FXYD5, CNOT4, SCRIB, DCAF11, CACNB1, PTP4A2, IL17RA, VPS51, TGFB2, TIMM10B, DUSP10, RAB7A, FA2H, LRRC66, RAB18, GNB2, UBN1, HRNR, MCCC2, BCS1L, PHACTR2, COG6, ARL5B, SMIM21, SAXO4, DNMT3L, NETO1, GRID2, LPCAT4, FLNC, ASL, SHOX2, COMP, C9orf78, ZNF382, SCRT2, MAN2A1, PPM1L, SKIC8, MACF1, CXCL5, EDC4, GPR3, SLFNL1, EPHA1, NDUFAF6, ANKRD66, COG2, NTN5, HOXB8, SNX2, HDAC10, CDHR4, FRMPD1, HDAC9, COL22A1, ENTPD8, SHPK, GCNT7, ZNF804A, REPS2, SGMS1, CCR5, ELFN1, DEFB116, LRP2, NSUN6, RCAN2, WAC, COG7, MORN3, CFAP141, PRAMEF8, NACAD, LRRC4C, AMZ1, MED12, PRSS50, DIO1, UBAP2L, AHR, YIPF5, SLC2A14, METTL4, MEX3D, TPD52L1, BCORL1, KRTAP9-8, ENSA, ACTMAP, GINS1, FOXR2, ARPC5L, LIPF, POM121L2, PIGL, SPIB, SLCO4C1, SYNE2, NEIL2, BET1, KRTAP10-7, SDHD, SUCLG1, HIGD1A, ARMS2, SH3BGRL2, SERTM1, SENP1, TENM2, ALOX15B, SGTA, ANKRD29, ATG2B, CC2D2B, DMRT2, TRMT61B, GGNBP2, PDILT, SPTSSA, TBX10, MGAT1, TMEM196, OR10S1, FAH, TTC22, FBXW7, FOXN4, COG1, CYP11B2, MAGI2, C12orf42, KAT2A, COQ9, PROC, GGCT, EWSR1, MIOX, TAF1C, AKNA, C20orf141, ZBTB16, ACTA1, VWC2L, COX11, DAZAP1, GOSR1, HDAC3, C19orf12, RPRD1B, A3GALT2, TMEM200B, PSME4, NEB, LYZL6, KPNA1, DYNC2I1, MATCAP2, TYW5, KLHL8, RBBP6, COA8, SFTPD, WDR83, OR5L1, TAPT1, PNPO, PRNP, RTF2, PDXK, SCFD1, GPRC5A, CKLF, MED13, DLG5, PRKCZ, UNC50, TAF15, TRAPPC4, GPR119, PPAT, FHIP1A, TMEM67, NR2E3, YPEL3, NCOA6, MYBPHL, CLEC3B, GLS2, SLC35A3, CKMT1A, NBAS, OR2V2, PCCB, PCF11, ZNF891, MCUR1, UBE2B, CPEB1, PSAPL1, ITM2B, CETN3, ZFP3, ZNF502, SP9, PLA2G4C, EDEM1, IFT38, ARFRP1, GPHRA, MMP23B, ZNF432, NSF, LRTM2, CFAP119, LMNB1, APOC4, SUSD1, CDC42EP2, SLC39A9, KDELR2, HYAL2, RNF19B, TASL, PRP4K, ENTPD3, OR6C3, ACTL6B, ZMYM1, RENBP, OR2F1, ATP5F1E, FRS2, USPL1, PALM2AKAP2, POSTN, GATD3, COPE, SAYSD1, TCN2, OAF, ZNF597, COG4, KIF20A, APOBR, MRPS15, CEP135, NANOGNB, ZPLD1, MPLKIP, TLR10, CALY, GZMA, BRIX1, CEBPB, DDA1, USP22, OR4N2, OSGIN2, PPEF1, CALHM5, ABHD16B, COL6A5, CXCL9, PPP4R2, OSGEPL1, JTB, PLEKHG4B, CASQ1, HECTD3, SLC6A2, SDR9C7, IRAK3, CAMLG, NPC1L1, IRF8, CDS2, PCGF5, TRAPPC12, CLPS, GABPA, STAC, SMIM24, PTAR1, FBXO22, UQCRFS1, TRAPPC8, HOXC10, PBX1, PI4KB, PPME1, VSIG2, C19orf33, CSMD2, PHF11, TRAPPC2L, MOSPD2, SNX22, CATSPER4, ASF1B, ELAVL1, SCNN1D, ERMN, NF1, NLK, ADPGK, VPS53, WASF2, KBTBD7, OGFRL1, ZBTB4, C16orf90, NEURL2, CLEC3A, CDC25B, PCDH20, ARL5C, CASP10, NCAM2, PARP4, NXPH1, SETD6, SEC31A, POC5, NAT9, FHIT, SPARCL1, UBE3D, MYO1B, POLR2H, FAM131B, FBXL6, HDAC11, HOXA3, UTP4, PSKH1, RAB37, PIGN, INIP, PBXIP1, ARCN1, FAM9B, CDCA3, SPOCK3, MGAT5, LAMC2, GRB2, YEATS4, BHLHA15, TRAPPC2, DNLZ, TMEM256, C9orf152, ARHGAP1, HSD17B1, GKN2, CLINT1, CATSPERD, BCAP29, ANXA11, SMYD3, UBE2D3, HIF1A, TBC1D20, RIMBP3, GET3, FCGBP, MAL2, TDRD12, CPZ, ZNF581, VIT, TYW1B, OR52B4, DLGAP3, RUBCNL, U2SURP, PDE3B, CEACAM1, KDELR1, MGAT2, CNIH4

Column: mmc3.xlsx-Data_S2-Unnamed_1; mmc3.xlsx-Data_S2-Unnamed_19
Caption: SubAB-resistant sgRNA candidates (Figure 1A; the full raw dataset is shown in Data S1, **S2**)  Data S2. Summary of Enriched Genes in SubAB-Resistant Cells, Related to Figure 1
Genes (67): TMEM165, TBC1D20, C1GALT1C1, ARL1, SLC35A2, COG3, VPS51, UBE2D3, SLC39A9, TRAPPC4, HDAC9, NBAS, ARL5B, TAPT1, IL17RA, KDELR2, PTAR1, ABCG4, SLC35A1, COG7, NCAM2, CAMLG, CMAS, MAEA, TRAPPC13, RALGPS1, COA8, MGAT1, MGAT2, PPM1L, VPS53, UNC50, RIC1, MAN2A1, ZFAT, SNX18, SCFD1, SEL1L2, COG4, VPS52, COG2, COG5, COG6, NSF, GOSR2, COG8, RGP1, C1GALT1, RAB33A, GET1, COG1, NAPG, STX5, MAGI2, PARP4, DCD, JTB, GET3, GET4, GOSR1, KDELR1, RPRD1B, VPS54, C19orf25, KLRF1, CLEC3B, ARHGAP1
